Paper: PMC9381133
Gene lists read by software from the paper's tables and supplementary files (Rummagene). Names were converted to human gene symbols, whatever the organism studied; row order is not kept.

Column: mct-21-0802_supplementary_tables_suppst.docx-0-Antibody
Caption: Click here for additional data file
Genes (7): CD4 CD44 CD69 CD8A NT5E PTPRC SELL
